Paper: PMC7480186
Gene lists read by software from the paper's tables and supplementary files (Rummagene). Names were converted to human gene symbols, whatever the organism studied; row order is not kept.

Column: Table_1.xlsx-macular_DE_gene_in_each_study-TABLE_S2_Comparison_of_differential_expressed_genes_in_macular_AMD_RPE_choroid
Caption: the top five per cent of these genes when ranked by random walk probability (**Supplementary Table S8**)  Meta-gene in macular AMD RPE/choroid ranking by random walk probability using Network Topology-based Analysis  Click here for additional data file
Genes (39): ADAMTS1, ADAMTS5, ANGPT2, APOLD1, ARL9, ATP10B, B2M, CCL3L3, CCL8, CD69, CD86, CRHBP, CXCL10, CXCL11, CXCL2, CXCL9, FZD10, GNLY, HLA-DQA2, HMBOX1, KLK11, KLRC1, LRRC2, MARCO, NPR3, PCK1, PDE4D, PENK, PRAP1, PRSS33, RGS1, RPA4, SMOC1, SP5, TBX1, TNFAIP3, TTC12, UBD, ZNF92

Column: Table_1.xlsx-macular_DE_gene_in_each_study-Unnamed_1
Genes (25): ASPN, C14orf180, CHIT1, CLDN1, COMP, CXCL14, FNDC1, G6PC2, GRPR, IBSP, KRT7, LCTL, LILRA4, LRRC15, LUM, MOXD1, OPN4, PLA2G2A, PRSS33, SCGB1D2, SHISA9, SMOC1, SOX11, TNC, UGT3A2

Column: Table_1.xlsx-macular_DE_gene_in_each_study-Unnamed_2
Genes (10): ASPN, CXCL14, FNDC1, LRRC15, LUM, MGST1, MOXD1, NGFR, PTPRZ1, SPECC1

Column: Table_1.xlsx-macular_DE_gene_in_each_study-Unnamed_3; Table_1.xlsx-macular_DE_gene_stat-Unnamed_1; Table_1.xlsx-subgroup_of_macular_DE_gene-TABLE_S7_Comparison_of_differential_expressed_genes_in_different_subgroups_of_macular_AMD_RPE_choroid
Genes (750): AADAT, ABCA2, ABCB9, ABRACL, ACAT2, ACSF2, ADAMTS16, ADAMTS5, ADAMTSL1, ADAMTSL3, ADCY2, ADGRG4, ADRA1A, ADRA1D, ADRB3, AFMID, AGAP9, AGPAT5, AIRE, AKR7L, ALDH1A2, ALG1, ALG14, ALG6, ALK, AMBRA1, ANAPC1, ANGPT2, ANGPTL2, ANKRD16, ANOS1, ANXA1, AOX1, AP2A2, APC, APC2, APMAP, APOC1, APOC2, ARHGAP32, ARHGAP39, ARHGDIB, ARHGEF10L, ARHGEF7, ARL11, ARMCX2, ARNT2, ARPP21, ASAP1, ASPN, ASPNAT, ASRGL1, ATE1, ATG4A, ATN1, ATP10A, ATP10B, ATP8B4, B3GAT1, B4GALNT4, BAALC, BAMBI, BCKDHB, BDKRB1, BDKRB2, BEST3, BLVRA, BLVRB, BMP5, BMP7, BMP8B, BMPER, BRSK1, BSPRY, BTN2A1, C1QTNF5, C1S, C20orf141, C5, C5orf46, CA2, CA5B, CAB39L, CACHD1, CACYBP, CADM4, CALCOCO1, CALHM2, CAMK2B, CARD16, CASKIN1, CBLN1, CBY1, CCDC178, CCDC9B, CCN3, CD109, CD163L1, CD200R1, CDC14A, CDH15, CDH18, CDK1, CDKN2A, CDKN2B, CELF3, CELSR2, CENPW, CEP78, CHADL, CHD3, CHEK2, CHIT1, CHMP5, CHRNA1, CHRNB4, CHST10, CHST2, CISH, CITED2, CKAP4, CKMT2, CLCN3, CLDN1, CLEC18A, CLIC2, CMKLR2, CMTM8, CNFN, CNMD, CNOT3, COL12A1, COL14A1, COL25A1, COL5A2, COL6A3, COL8A1, COL9A2, COL9A3, COLGALT2, COMMD3, COMP, CORIN, CORO2B, CPA6, CPN2, CPS1, CPZ, CREG1, CRELD1, CRHBP, CRISPLD1, CRLF3, CRYBB1, CRYGN, CRYZL1, CST3, CST6, CTNNA2, CTSV, CUBN, CUX2, CXCL14, CXCR6, CYB5A, CYP19A1, CYP26A1, CYP2W1, CYP39A1, CYP4X1, CYP4Z1, DAB1, DAB2, DAB2IP, DACT1, DCAF6, DCLK2, DCP1B, DCSTAMP, DCUN1D4, DDAH1, DDHD2, DDO, DDT, DENND2A, DENND2D, DENR, DES, DHCR24, DHRS13, DKK1, DKK2, DKK3, DMP1, DOCK3, DOK1, DOK2, DSEL, DTNA, DTWD1, DUT, DYNC2I1, EBF2, EDIL3, EDN3, EEF2, EFEMP1, EFHC2, EFNA4, EGLN2, EGLN3, EIF2D, EIF5A2, ELOVL3, EMC10, ENPEP, ENTPD3, EPHA10, EPM2A, EXOC6B, EYA2, F13A1, FABP7, FADS1, FADS2, FADS3, FAH, FAM114A1, FAM180A, FAM78B, FAM81A, FAP, FASN, FAT1, FBLN2, FBXL12, FBXL7, FDCSP, FDPS, FGA, FGF1, FGF3, FGG, FHL2, FLRT1, FMOD, FNDC1, FOLH1, FOLR1, FOXC1, FOXF2, FOXO3, FOXP4, FSTL1, FTL, FZD9, G6PC2, GABRB1, GABRE, GABRG3, GALNT1, GALNT14, GALNT9, GAS1, GAS7, GATA2, GATA5, GBGT1, GCGR, GDF6, GEMIN6, GFAP, GIMAP2, GLDN, GLI2, GLIS1, GLT8D2, GLYATL2, GMDS, GMPR2, GNAO1, GPALPP1, GPBP1L1, GPC1, GPC4, GPD1, GPHA2, GPR18, GPR37, GPR37L1, GPR88, GPSM3, GPX8, GRIA1, GRIK3, GRIN2C, GRPR, GTF2H4, GYG1, HACE1, HADHB, HDAC1, HEBP1, HEPACAM, HKDC1, HMGCS1, HNMT, HNRNPK, HOXB2, HOXB3, HOXB4, HOXB7, HOXC4, HRK, HS3ST3A1, HSD17B4, HSDL2, HSF2BP, HSPA1A, HTATIP2, HTR2A, IBSP, ID1, IER5L, IFT38, IFT46, IGF2, IGFALS, IGFBP1, IL1RAPL2, IL20RA, IMPA1, INMT, INSIG1, IPO9, IQCF6, IRF6, IRS2, ITGA3, ITGAE, ITGB4, JAM3, JRKL, KATNAL2, KCND3, KCNE1, KCNG1, KCNIP4, KCNK2, KCNK6, KCNMB2, KCNN2, KCNQ3, KCTD21, KHK, KIAA1217, KIF2B, KIF7, KLF8, KLHDC7A, KLK11, KLRB1, KRT6C, KRT7, L1TD1, LARGE2, LCN12, LDHAL6B, LEFTY2, LEPR, LGR5, LHFPL6, LILRA4, LIX1, LMAN2L, LMTK1, LMX1A, LPXN, LRCH1, LRMDA, LRRC15, LRRC8E, LRRFIP2, LRRN1, LSS, LTA, LTA4H, LUM, LXN, LY96, LYNX1, LYSMD1, LYZL1, MAGEE1, MAGI2, MAN2A1, MAP4, MAP4K4, MAP7D3, MAPK4, MAS1L, MATN2, MBD4, MC5R, MCMDC2, MDFI, MED11, MED8, MEGF10, MEST, METRN, MGST1, MINDY4, MKKS, MKX, MMD, MMP11, MMP13, MMP28, MMP7, MOCS3, MOXD1, MPLKIP, MPP1, MPV17L, MPZL1, MRPL11, MRPL17, MRPL27, MRPL44, MS4A7, MSMO1, MSRB2, MT4, MTCH1, MTNR1A, MYH14, MYH7, MYL12A, MYL6, MYO1B, MYO1E, MYO5C, MYOM1, MYOZ1, MYRIP, NBDY, NCAN, NCF4, NCKAP5, NDNF, NDP, NECAP2, NFIX, NGFR, NIM1K, NIT1, NLRP7, NME4, NOX4, NPFFR1, NPL, NPR3, NPVF, NPY1R, NR1H4, NRCAM, NRP2, NUDCD3, NUMB, OGFOD2, OLFM2, OLFML3, OLR1, OMG, OPN4, OR1A2, OR3A2, OST4, OTULINL, OXTR, P2RY2, PABPC4L, PANK2, PARVA, PBX2, PCDHGA3, PCID2, PCK2, PCLAF, PCTP, PDE1A, PENK, PEX10, PEX11A, PEX13, PFKL, PGF, PGM2, PHF12, PHKG1, PHYHIPL, PIEZO2, PITX1, PKDCC, PLA2G12A, PLA2G2A, PLA2G4A, PLA2G7, PLAAT5, PLAGL1, PLB1, PLCE1, PLD2, PLEKHM3, PLPP4, PLXNB3, PMP2, PODNL1, POPDC1, PPARG, PPIE, PPM1M, PPP1R1C, PPP1R3C, PPP2R3A, PPP6R1, PRAP1, PRDM12, PROCR, PRPF3, PRPF31, PRPS1, PRRX2, PRSS33, PRSS58, PSD2, PSMC1, PSTPIP1, PTCHD1, PTGDR, PTGDS, PTGR1, PTK2B, PTN, PTPRA, PTPRJ, PTPRK, PTPRZ1, PUSL1, PYCARD, PYROXD2, RAB11FIP3, RAB35, RAMP2, RAPSN, RASGEF1A, RASGRP2, RASSF4, RBFA, RBPJ, RELL1, RELN, RFPL1, RGS18, RHD, RLN3, RMND5B, RNASEH2C, RNF10, RNF157, RNF215, RNMT, RNPEP, RPP25L, RPP30, RPRML, RPS6KL1, RSPO3, RTL3, RYR1, S100A11, S100A3, S100Z, SAMD1, SAMD11, SASH3, SAV1, SBSPON, SCARA5, SCD, SCGB1D2, SCGN, SCMH1, SCN5A, SCNM1, SCT, SCUBE1, SCUBE2, SCUBE3, SDHD, SDR42E1, SELENOI, SELENOP, SEMA3B, SEMA4G, SERAC1, SERINC1, SFRP1, SFRP2, SFXN5, SH3BP1, SH3YL1, SHISA9, SIDT2, SIGLECL1, SLAIN1, SLC10A3, SLC16A12, SLC16A9, SLC20A2, SLC25A10, SLC25A20, SLC27A6, SLC34A3, SLC35F3, SLC35G1, SLC3A1, SLC40A1, SLC5A12, SLC6A20, SLC7A3, SLC9A9, SLIT3, SLITRK2, SMAD9, SMCO3, SMG7, SMOC1, SNAI1, SNAP47, SNED1, SNN, SNTB1, SNX5, SORCS2, SORT1, SOX11, SOX6, SPECC1, SPG11, SPHKAP, SPMIP4, SPOCK1, SPON1, SPP1, SPTBN2, SREBF1, SSB, STAC, STARD3NL, STK38, STRIP2, SULT2B1, SUMO3, SUPT5H, SVEP1, SWI5, SYNM, SYT11, SYT9, TAF15, TAGLN, TANGO6, TAOK2, TBC1D31, TBC1D4, TBL1XR1, TBX19, TCEAL9, TCF25, TDRD10, TEKT3, TERF2, TGFB2, THBS2, THBS4, THPO, TIAM2, TIMD4, TIMM10B, TIMM29, TIPE2, TLE2, TLE6, TMC4, TMEFF2, TMEM132A, TMEM151A, TMEM178A, TMEM234, TMEM258, TMEM259, TMEM263, TMEM38A, TMEM45A, TMEM50A, TMEM64, TMSB4X, TNC, TOR1AIP2, TPD52L2, TPM1, TRA2A, TRAP1, TRH, TRIL, TRIM9, TRIT1, TRPC6, TTBK1, TTC12, TTC9C, TTLL12, UGT3A2, USP25, VAMP4, VAMP8, VEZT, VGLL4, VPS18, VPS9D1, WFDC2, WNT9B, YAP1, YY1, ZDHHC4, ZG16B, ZNF182, ZNF224, ZNF300, ZNF397, ZNF423, ZNF449, ZNF536, ZNF613, ZNF671, ZNF691, ZNF92, ZZEF1

Column: Table_1.xlsx-non-macular_DE_gene_in_each_set-TABLE_S3_Comparison_of_differential_expressed_genes_in_non-macular_AMD_RPE_choroid
Genes (61): ADAMTS5, APLN, ARL9, BIRC5, CCL17, CCL2, CCL8, CD1D, CD48, CRLF1, CSF3, CXCL1, CXCL10, CXCL9, DCT, DLL4, EGR3, ELN, GBP1, GBP3, GBP5, GJB2, GPR84, HK2, HLA-DQA2, HSPA1A, IDO1, IL1B, IL4I1, INHBB, ITLN1, KCNK17, KIF25, KLRB1, LHX6, LY6K, MAGED4B, MYO1E, NAV2, NCOA7, NR4A2, PBLD, PDE1A, PEAR1, RBM3, SCGB1D1, SCGB1D2, SDCBP, SERPINE3, SERTAD4, SLCO1B3, SP100, SYT15, SYTL3, TDRD10, TNFAIP3, TRPM3, UBD, UBQLNL, WDR27, ZDHHC11

Column: Table_1.xlsx-non-macular_DE_gene_in_each_set-Unnamed_2
Genes (53): AARS2, ANKRD10, ASAP2, ATP5F1D, BBLN, C12orf76, CCDC125, CEP126, CHADL, CHRAC1, CRAMP1, CST5, DIAPH2, EIF4A2, EXOSC4, FAM156A, H2BC21, HGH1, HIPK1, HNRNPH1, IFNAR1, KLK11, LUC7L3, MATCAP1, MSRA, NALF1, NKTR, NPIPA1, PAGR1, PDE4C, PHC1, POFUT2, PRKAB2, PTBP2, RBM5, RICTOR, RUNX1T1, SCAND1, SCGB1D1, SCGB1D2, SCGB3A1, SLC25A27, SLC29A4, SLC39A8, STX16, SUCLA2, THSD1, WDR27, ZDHHC11, ZDHHC24, ZNF280D, ZNF83, ZSCAN18

Column: Table_1.xlsx-non-macular_DE_gene_in_each_set-Unnamed_3; Table_1.xlsx-non-macular_DE_gene_stat-Unnamed_1
Genes (430): AARS2, ABCA2, ACBD5, ACYP1, ADAMTS5, ADD1, AIP, AJAP1, AKR7L, AKT2, ALDH9A1, AMY1C, ANAPC15, ANKRD10, ANKS1A, ANPEP, AP2A2, AP3S1, APOM, ARFGEF1, ARFGEF2, ARHGAP21, ARHGAP9, ARHGEF39, ARHGEF7, ARL11, ARMCX1, ARRB2, ASB16, ASCC1, ATG4B, ATL1, ATL3, ATP10B, ATP4B, AXDND1, BAIAP2L2, BBLN, BBS9, BCAP29, BLVRB, BMP2, BSDC1, BSPRY, BTC, BUD13, C12orf76, C16orf54, C1QTNF5, C1QTNF9B, C2CD5, CA5B, CACNA1C, CACYBP, CALM3, CBX5, CCDC125, CCDC14, CCDC146, CCDC25, CCDC9, CCDC90B, CCDC9B, CD109, CD200R1, CD300LF, CD37, CD52, CD7, CDSN, CEACAM3, CEP104, CEP126, CETN2, CFD, CHAC1, CHADL, CHRAC1, CLDN11, CLDND1, CLDND2, CLK4, CLPTM1, CLTRN, CLUH, CMTM2, CNKSR3, CNNM4, COA5, COA7, COG3, COL8A1, CPN1, CRAMP1, CRYBB1, CTR9, CYP39A1, CYP4X1, DAG1, DCDC2, DDAH2, DDHD2, DDX17, DDX51, DESI1, DGKH, DHCR24, DIAPH2, DIDO1, DMTF1, DNAJB1, DOK1, DOK2, DPP8, DPYSL3, EHD4, EIF4A2, EIF4EBP2, ELMOD1, EMID1, EML3, EVI2A, EVL, FADS3, FAHD2A, FAIM, FAM151A, FAM174B, FAM78A, FAN1, FANCL, FEZ1, FGD3, FKBP1B, FLCN, FNIP1, FOLR1, FTL, FUCA2, FUT7, FYB2, GALNT1, GCFC2, GDF1, GIMAP2, GINM1, GKAP1, GLYR1, GMFG, GNB1L, GNPAT, GOPC, GOSR1, GPR158, GPR4, GPSM3, GRPR, GSTK1, GZMM, HCRTR1, HGH1, HINFP, HLA-DRB5, HLCS, HMGN1, HNRNPH1, HOMER2, HPD, HS6ST1, HSBP1, HSPA1A, HSPB8, HYKK, IFI27L2, IFNA10, IFNAR1, IFT38, IGFALS, IL18, INTU, IRF2BPL, ITGA3, ITGA6, ITGAE, JMJD4, JMJD8, KATNAL2, KBTBD12, KCTD10, KCTD21, KIAA1143, KIFAP3, KLK11, KLRB1, KRT86, LAYN, LCK, LHX2, LINGO4, LOXL3, LRATD1, LRRN1, LTB, LUC7L3, LY6G5B, MADD, MAPK10, MARVELD2, MASP2, MDC1, ME1, MEA1, MFRP, MFSD11, MICAL1, MPHOSPH9, MRE11, MRNIP, MRPL51, MSRA, MT1B, MTCH1, MUC4, MYO1F, MYO5C, MYO7B, MYRIP, NALF1, NANOS1, NAPA, NDC1, NDRG1, NKTR, NLRC3, NOP10, NOS2, NPR3, NPRL2, NSUN6, NT5DC2, NUDT13, OAZ1, OPLAH, OSCAR, OXR1, P2RX3, PAN2, PARM1, PAWR, PCDHB10, PCOLCE2, PDCD4, PDPN, PDSS1, PEBP4, PELO, PEX16, PFKM, PHYKPL, PIK3R3, PILRA, PJA1, PLA2G4C, PLB1, PLBD2, PLPP7, PLXNB3, PNMA1, POFUT2, PPP1R13B, PPP1R3C, PRDM16, PRKAB2, PRMT2IP, PRPH2, PRRT2, PSMD10, PSTPIP1, PTBP2, PTGES2, PTPN7, PTPRD, PTPRK, PWWP2A, PYCARD, RAB8A, RAD18, RAD21, RAI14, RASGRP4, RBBP9, RBM19, RBM25, RBM5, RBMX, RC3H1, RCVRN, RFC3, RGS19, RHOQ, RNASE6, RNASET2, RPP25L, RSPO3, RTL10, RTL8C, RUNX1T1, RXYLT1, RYR1, S1PR4, SCAF1, SCG5, SCGB1D1, SCGB1D2, SDC4, SDF2, SELENOI, SELPLG, SESN1, SET, SFRP1, SFRP5, SFXN3, SH2D2A, SH3BGRL3, SH3BP1, SHANK2, SHKBP1, SIT1, SIX2, SIX3, SKI, SLA2, SLC13A3, SLC16A12, SLC23A2, SLC25A27, SLC26A11, SLC26A4, SLC29A4, SLC2A12, SLC34A3, SLC35E4, SLC38A12, SLC39A12, SLC39A8, SLC40A1, SLC4A2, SLC6A16, SLC6A20, SLCO1B3, SNCG, SNX20, SNX3, SOWAHA, SPATA13, SPIN3, SPINK4, SPMIP4, SRPK2, SRSF10, ST3GAL5, STIM1, STRIP2, STX16, SUCLA2, SUCO, SUPT6H, SUPT7L, SUSD3, SYBU, SYNE1, SYT17, TAMM41, TAOK3, TBC1D1, TBC1D3F, TDRD10, TENT4A, TGFB2, TIMP3, TIPE2, TLCD4, TMEM141, TMEM216, TMEM42, TMIGD2, TMSB4X, TNNT1, TPK1, TRAK1, TRAPPC2, TREX1, TRIM52, TRIM60, TRIQK, TRO, TUSC2, TUSC3, TYROBP, UBAC1, UROC1, USP28, USP5, VAC14, VEPH1, VEZT, VNN1, VOPP1, VTI1A, WAS, WASF1, WDR27, WDR59, WDR6, XPO1, XXYLT1, YTHDC1, ZC3H15, ZCCHC9, ZDHHC11, ZDHHC24, ZFP14, ZGRF1, ZNF175, ZNF177, ZNF280D, ZNF627, ZNF83, ZSCAN18

Column: Table_1.xlsx-similar_DE_gene_in_macular_non-TABLE_S6_Similar_meta-genes_between_macular_and_non-macular_AMD_RPE_choroid
Genes (69): ABCA2, ADAMTS5, AKR7L, AP2A2, ARHGEF7, ARL11, ATP10B, BLVRB, BSPRY, C1QTNF5, CA5B, CACYBP, CCDC9B, CD109, CD200R1, CHADL, COL8A1, CRYBB1, CYP39A1, CYP4X1, DDHD2, DHCR24, DOK1, DOK2, FADS3, FOLR1, FTL, GALNT1, GIMAP2, GPSM3, GRPR, HSPA1A, IFT38, IGFALS, ITGA3, ITGAE, KATNAL2, KCTD21, KLK11, KLRB1, LRRN1, MTCH1, MYO5C, MYRIP, NPR3, PLB1, PLXNB3, PPP1R3C, PSTPIP1, PTPRK, PYCARD, RPP25L, RSPO3, RYR1, SCGB1D2, SELENOI, SFRP1, SH3BP1, SLC16A12, SLC34A3, SLC40A1, SLC6A20, SPMIP4, STRIP2, TDRD10, TGFB2, TIPE2, TMSB4X, VEZT

Column: Table_1.xlsx-subgroup_of_macular_DE_gene-Unnamed_1
Genes (543): AADAT, ABCA2, ABHD12B, ADAMTS16, ADAMTSL3, ADGRG2, ADGRG4, ADRA1A, ADRA1D, ADRB3, AFMID, AGAP9, AGPAT5, ALK, ALPK2, AMER2, ANAPC1, ANGPTL2, ANOS1, AOX1, AP2A2, APC, APC2, API5, APOC1, APOC2, APOE, AQP4, ARHGAP22, ARHGAP39, ARHGDIB, ARL11, ASPN, ASPNAT, ASRGL1, ATP10A, ATP2B3, ATP6V0E1, ATP8B4, B3GAT1, B4GALNT4, BAMBI, BEST3, BIRC3, BLVRA, BLVRB, BMP5, BMP8B, BPIFB4, C1QTNF3, C1QTNF5, C5orf46, CA2, CAB39L, CACHD1, CADM3, CALCOCO1, CARMIL2, CASKIN1, CBLN1, CCK, CCN3, CCS, CD109, CD24, CD300A, CD52, CDH15, CDH18, CDH2, CDH22, CDK1, CDKN2A, CDKN2B, CHD3, CHIT1, CHRDL2, CHRNA1, CHRNA4, CHST2, CISH, CITED2, CKMT2, CLDN1, CLEC18A, CLGN, CLRN1, CMC1, CMKLR2, CNFN, CNTNAP2, COBL, COL12A1, COL25A1, COL5A2, COL6A3, COL9A2, COLGALT2, COMMD7, COMP, CORIN, CPA6, CPS1, CRB1, CRISPLD1, CRYAA, CRYGN, CRYM, CST6, CTNNA2, CTSV, CUX2, CXCL14, CYB5A, CYP19A1, CYP2W1, CYP4X1, DACT1, DCAF6, DCLK1, DCLK2, DCUN1D4, DDHD2, DDIT3, DDO, DDR1, DDT, DENND2D, DHRS3, DKK1, DKK3, DMP1, DOCK3, DOK2, DOK7, DPEP2, DSEL, DTWD1, DTX1, EFNA4, EGLN2, EGLN3, ELFN2, ELOVL3, ELP4, ENTPD3, EPHA10, EPHB2, ERICH5, EXOC6B, FABP7, FAM135B, FAM180A, FAM78B, FAM81A, FAP, FBLN2, FBXL12, FCRL1, FDCSP, FEZF2, FGA, FGF9, FHL2, FLRT1, FMOD, FNDC1, FNTA, FOLH1, FOLR1, FOXO3, FOXP4, FXYD7, FZD5, FZD9, G6PC2, GABRB1, GABRG3, GAD2, GALNT14, GALNT9, GARIN1B, GAS1, GAS7, GATA2, GATA5, GATB, GDF6, GFAP, GIMAP2, GLDN, GLYATL2, GMDS, GMPR2, GPC1, GPHA2, GPLD1, GPR149, GPR158, GPR18, GPR37, GPR37L1, GPSM3, GPX8, GRIA1, GRIK3, GRIN2B, GRIN2C, GRM8, GRP, GRPR, GSG1, GTSF1, HABP2, HAMP, HDAC1, HEPACAM, HIPK4, HKDC1, HNMT, HOXB2, HOXB4, HOXB7, HRK, HS3ST2, HS3ST3A1, HSD17B2, HSD17B4, HTATIP2, HTR2A, IBSP, IER5L, IFT46, IGFBP1, IL1RAPL2, IL20RA, INMT, IRS2, ITGA3, ITGAE, ITGB1BP2, ITGB4, JAKMIP1, JAM3, KATNAL2, KCNA4, KCND3, KCNG1, KCNH2, KCNIP4, KCNJ10, KCNK2, KCNK6, KCNQ3, KCTD21, KIF26B, KIF5C, KIF7, KLHDC7A, KLHDC8A, KPNA6, KRT7, LCN12, LDHAL6B, LEFTY2, LEMD1, LEPR, LGR4, LILRA4, LIMK2, LIX1, LMAN2L, LPXN, LRP4, LRRC15, LRRC8E, LRRN1, LRRN3, LSAMP, LSS, LTA, LUM, LXN, LY9, LYNX1, LYSMD1, MAG, MAL2, MAMDC2, MAOB, MAP4, MAP7D3, MAPK4, MAS1L, MATN2, MC5R, MDFI, MED11, MEGF10, MEMO1, MEST, MGST1, MINDY4, MKKS, MKX, MLC1, MMD, MMP11, MMP13, MMP7, MMP9, MOXD1, MPLKIP, MPZL1, MRGPRE, MRPL17, MRPL34, MSRB2, MSX2, MTCH1, MTNR1A, MTTP, MYH7, MYL12A, MYO1B, MYO1E, MYO5C, NCAN, NCKAP1L, NCKAP5, NDP, NECTIN1, NFIX, NGF, NGFR, NIN, NIT1, NLRP7, NME4, NOX4, NPFFR1, NPL, NPR3, NPVF, NR1H4, NRCAM, NSD3, NUDT4, OAZ1, ODAM, OGFRL1, OLFM2, OLFML3, OLR1, ONECUT1, ONECUT2, OPN4, OR3A2, OST4, OXSM, OXTR, P2RY2, PAPLN, PAQR6, PAX6, PCDH8, PCK2, PDE1A, PEX11A, PGF, PGM2, PHKG1, PHLDB1, PHYHIPL, PIEZO2, PKDCC, PKIA, PLA2G2A, PLA2G7, PLAAT5, PLAGL1, PLB1, PLD2, PLPPR4, PLXNB3, PMEPA1, PMP2, POPDC1, PPA1, PPIE, PPL, PPP1R14C, PPP2R3A, PRDM12, PRSS33, PSD2, PTCHD1, PTGR1, PTN, PTPRA, PTPRJ, PTPRK, PTPRT, PTPRZ1, PXDNL, PYCARD, PYROXD2, RAB11FIP3, RAB11FIP4, RAPSN, RASGEF1A, RASL11B, RAX, RBPJ, RELL1, RELL2, RELN, RFPL1, RFX4, RHCG, RLN3, RNF182, RNPEP, RPP25L, RPP30, RPRML, RRM2, RSPO3, RTL3, RYR1, S100A11, S100A2, SAMD1, SAMD11, SAV1, SBSPON, SCARA3, SCGB1D2, SCGN, SCN5A, SCRG1, SCT, SCUBE1, SCUBE2, SCUBE3, SEC14L3, SEMA3B, SFRP1, SFRP2, SH3BP1, SH3YL1, SHISA9, SIDT2, SIGLECL1, SLAIN1, SLC1A3, SLC25A20, SLC27A6, SLC34A3, SLC35F3, SLC35G1, SLC3A1, SLC40A1, SLC47A1, SLC47A2, SLC5A12, SLC7A3, SLC8A1, SLITRK2, SLN, SMAD9, SMCO3, SMG7, SMOC1, SNED1, SNN, SNTB1, SNX10, SOCS1, SORCS2, SOX11, SOX2, SOX6, SOX8, SPECC1, SPHKAP, SPOCK1, SPON1, SPP1, SREBF1, SRGAP1, ST8SIA3, STUM, SULT1A2, SULT2B1, SVEP1, SYNM, SYT11, SYT9, TANC1, TBC1D31, TBX19, TCEAL9, TDRD5, TEKT3, TGFB2, THBS2, THBS4, THPO, TIMD4, TIPE2, TLE2, TLE6, TM6SF2, TMC4, TMEFF2, TMEM141, TMEM151A, TMEM178A, TMEM64, TNC, TPD52L2, TRH, TRIM9, TRPC6, TSPAN11, TTC9C, TXN2, UBASH3A, UGT3A2, UHRF1, VAMP8, VDR, VLDLR, WFDC2, WFIKKN2, WIF1, WNT10A, WNT9B, XPC, ZG16B, ZNF224, ZNF44

Column: Table_1.xlsx-subgroup_of_macular_DE_gene-Unnamed_2
Genes (346): AADAT, ABCA2, ACAT2, ACTC1, ADAMTS16, ADRA1A, ADRA1D, ADRA2C, ADRB3, AFMID, AGPAT5, AIRE, AKR7L, ALG1, ALG6, ALK, AMBRA1, ANGPTL2, ANXA1, AOX1, APC, APOC2, ARHGEF7, ARL11, ARMCX2, ARNT2, ASPN, ASPNAT, ATP10A, ATP10B, ATP8B4, B4GALNT4, BAMBI, BLVRB, BMP8B, BTBD18, C1QTNF5, CAB39L, CACHD1, CACNA1B, CALM3, CASKIN1, CCDC9B, CCN3, CD109, CD200R1, CDH18, CDK1, CDKN2B, CELSR2, CHADL, CHIT1, CHRNA1, CHRNB4, CHST2, CISH, CLASRP, CLDN1, CMKLR2, COL12A1, COL20A1, COL25A1, COL5A2, COL6A3, COL8A1, COL9A2, COL9A3, COLGALT2, COMMD3, COMP, CORO2B, COXFA4, CPS1, CREG1, CRISPLD1, CRYBB1, CRYGN, CRYZL1, CTSV, CXCL14, CXCR6, CYB5A, CYP39A1, CYP4X1, DCAF6, DCLK2, DDHD2, DDT, DENND2A, DENND2D, DGCR6, DMBX1, DMP1, DOCK3, DOK2, DTNA, DTWD1, EGLN3, ELOVL3, EMC10, ENPEP, ENTPD3, F13A1, FADS3, FAM180A, FAM78B, FASN, FBXL12, FDPS, FGA, FGF3, FHL2, FLRT1, FMOD, FNDC1, FOLH1, FOXO3, FOXP4, FZD10, FZD9, G6PC2, GALNT14, GALNT9, GAS1, GAS7, GATA5, GCGR, GDF11, GDF6, GIMAP2, GLDN, GLYATL2, GPC1, GPD1, GPHA2, GPR18, GPR37L1, GPR88, GPSM3, GPX8, GRAMD4, GRIK3, GRPR, HADHB, HCRTR2, HDAC1, HEPACAM, HNMT, HOXB2, HOXB4, HOXB7, HRK, HS3ST3A1, HTR2A, IBSP, IFT38, IGFALS, IL1RAPL2, INMT, ITGA3, ITGAE, JRKL, KATNAL2, KCND3, KCNE1, KCNK2, KCNQ3, KCTD21, KLHDC7A, KLK11, KRT7, L1TD1, LDHAL6B, LEFTY2, LEPR, LILRA4, LMTK1, LOXL3, LPXN, LRRC15, LRRC8E, LRRN1, LSS, LUM, LY96, LYNX1, MAGEE1, MAN2A1, MAS1L, MATN2, MC5R, MEGF10, METRN, MGST1, MINDY4, MMD, MMP28, MMP7, MOXD1, MPLKIP, MPP1, MRPL17, MS4A7, MSRB2, MTCH1, MTNR1A, MYH14, MYL12A, MYO1E, MYO5C, MYRIP, NCKAP5, NFIX, NGFR, NIT1, NLRP7, NME4, NOP10, NPFFR1, NPL, NPR3, OMG, OPN4, OR3A2, OST4, P2RY2, P3H2, PBX2, PCK2, PDE1A, PENK, PEX13, PFKL, PGF, PHKG1, PKDCC, PLA2G2A, PLAAT5, PLAGL1, PLB1, PLCE1, PLD2, PLXNB3, POPDC1, PPP2R3A, PPP6R1, PRAP1, PRDM12, PRPF31, PRSS33, PSD2, PTN, PTPRJ, PTPRK, PTPRZ1, PYCARD, RANBP3L, RAPSN, RASGRP2, RBFA, RFPL1, RGS18, RLN3, RNF148, RNPEP, RPP25L, RPP30, RPS6KL1, RTCA, RYR1, S100A11, S100Z, SAMD11, SCGB1D2, SCGN, SCN5A, SCUBE2, SDR42E1, SEMA3B, SERAC1, SERINC1, SH3BP1, SH3YL1, SHISA9, SLC25A10, SLC25A20, SLC34A3, SLC35F3, SLC3A1, SLC40A1, SLC5A12, SLC6A20, SLC7A3, SLITRK2, SMCO3, SMOC1, SNAP47, SNTB1, SORCS2, SORT1, SOX11, SOX5, SOX6, SPECC1, SPMIP4, SPOCK1, SPTBN2, SPTLC3, SREBF1, STK38, SULT2B1, SYNM, SYT11, TAF15, TANGO6, TCEAL9, TCF25, TEKT3, THBS4, THPO, TIMD4, TIPE2, TMC4, TMEFF2, TMEM151A, TMEM178A, TMEM259, TMEM45A, TMSB4X, TNC, TOR1AIP2, TPD52L1, TPD52L2, TPM1, TRIL, TRPC6, UGT3A2, UNK, VAMP8, VGLL4, VPS9D1, WFDC2, WNT9B, ZDHHC4, ZNF449, ZNF536

Column: Table_1.xlsx-subgroup_of_macular_DE_gene-Unnamed_3
Genes (224): ADAMTS16, ADRA1A, ADRA1D, ADRB3, ALK, AMIGO1, ANGPT2, ANGPTL2, AOX1, APC2, ARHGEF7, ARL11, ASPN, ATP10A, ATP8B4, BAMBI, BLVRB, BMP8B, CAB39L, CACHD1, CALHM2, CCDC178, CCN3, CD109, CD200R1, CD40LG, CDH18, CDK1, CDKN2B, CDSN, CEP78, CHADL, CHIT1, CHMP5, CHRNA1, CHST2, CLDN1, CLEC18A, CMKLR2, COL12A1, COL6A3, COL9A2, CPS1, CRISPLD1, CRYBB1, CRYGN, CXCL14, CXCR6, CYP2C18, CYP39A1, DCAF6, DDT, DENND2D, DMP1, DOK1, DOK2, DTNA, EFNA4, EIF2B2, ELOVL2, ELOVL3, ENTPD3, EPHA10, FAM181B, FAP, FGA, FHL2, FLRT1, FMOD, FNDC1, FOLH1, FOXO3, G6PC2, GALNT14, GALNT9, GAS1, GAS7, GATA5, GDF6, GIMAP2, GLDN, GLYATL2, GMDS, GPC1, GPHA2, GPR18, GPR37L1, GPSM3, GPX8, GRIK3, GRPR, HDAC1, HEPACAM, HEYL, HNMT, HOXB4, HRK, HS3ST3A1, IBSP, IER5L, IL1RAPL2, INMT, KATNAL2, KCNMB2, KRT7, LCN12, LDHAL6B, LEPR, LILRA4, LPXN, LRRC15, LRRC8E, LRRN1, LUM, LY96, LYNX1, MC5R, MDFI, MED11, MEGF10, MGST1, MINDY4, MKKS, MKX, MMP7, MOXD1, MRPL17, MSRB2, MYO1E, NAPB, NCKAP5, NFIX, NGFR, NLRP7, NPFFR1, NPL, OGFOD2, OPN4, OR4A15, OST4, PAQR6, PCK2, PCLAF, PDE1A, PHKG1, PLA2G2A, PLAAT5, PLAGL1, PLB1, PLXNB3, POLR2K, POPDC1, PRDM12, PRKAB1, PROKR2, PRSS33, PSD2, PTGR1, PTPRK, PTPRZ1, PYCARD, RAPSN, RELN, RETREG3, RFPL1, RGPD6, RHD, RLN3, RNF215, RNF8, RPE, RPP25L, RPP30, RPRML, RRM2, RYR1, S100A11, SAMD11, SCGB1D2, SCGN, SCN5A, SCUBE3, SDR42E1, SEMA3B, SHISA9, SIGLECL1, SLC20A2, SLC3A1, SLC5A12, SLITRK2, SMCO3, SMOC1, SORT1, SOX11, SOX6, SPECC1, SPOCK1, SYNM, SYT11, TEKT3, THBS4, THPO, TIAL1, TIMD4, TIMM29, TIPE2, TMC4, TMEM178A, TMEM258, TMEM45A, TNC, TOR1AIP2, TRIL, TRIM9, TRPC6, TTC9C, UGT3A2, VAMP8, WFDC2, WNT9B, XKR5, ZFP69B, ZNF691, ZNHIT3

Column: Table_1.xlsx-random_walk_probability-TABLE_S8_Meta-gene_in_macular_AMD_RPE_choroid_ranking_by_random_walk_probability_using_Network_Topology-based_Analysis
Genes (654): AADAT, ABCA2, ABCB9, ABRACL, ACAT2, ACSF2, ADAMTSL1, ADAMTSL3, ADCY2, ADRA1A, ADRA1D, ADRB3, AFMID, AGPAT5, AIRE, AKR7L, ALDH1A2, ALG1, ALG14, ALG6, ALK, AMBRA1, ANAPC1, ANGPT2, ANGPTL2, ANKRD16, ANXA1, AOX1, AP2A2, APC, APC2, APMAP, APOC1, APOC2, ARHGAP32, ARHGAP39, ARHGDIB, ARHGEF7, ARL11, ARMCX2, ARNT2, ARPP21, ASAP1, ASPNAT, ASRGL1, ATE1, ATG4A, ATN1, ATP10A, ATP10B, B3GAT1, B4GALNT4, BAALC, BAMBI, BCKDHB, BDKRB2, BLVRA, BLVRB, BMP5, BMP7, BMP8B, BRSK1, BSPRY, BTN2A1, C1S, C20orf141, C5, C5orf46, CA2, CA5B, CAB39L, CACHD1, CACYBP, CADM4, CALCOCO1, CAMK2B, CARD16, CASKIN1, CBY1, CD109, CD200R1, CDC14A, CDH15, CDH18, CDK1, CDKN2A, CDKN2B, CELF3, CELSR2, CENPW, CEP78, CHADL, CHD3, CHEK2, CHIT1, CHMP5, CHRNA1, CHRNB4, CHST10, CISH, CITED2, CKAP4, CKMT2, CLCN3, CLDN1, CLEC18A, CLIC2, CMTM8, CNOT3, COL12A1, COL14A1, COL25A1, COL5A2, COL6A3, COL8A1, COL9A2, COL9A3, COLGALT2, COMMD3, COMP, CORO2B, CPA6, CPN2, CPS1, CPZ, CREG1, CRELD1, CRHBP, CRLF3, CRYBB1, CRYZL1, CST3, CST6, CTNNA2, CTSV, CUBN, CXCL14, CYB5A, CYP19A1, CYP26A1, CYP2W1, CYP39A1, CYP4X1, DAB1, DAB2, DAB2IP, DACT1, DCAF6, DCLK2, DCP1B, DCSTAMP, DCUN1D4, DDAH1, DDHD2, DDO, DDT, DENND2A, DENND2D, DENR, DES, DHCR24, DHRS13, DKK1, DKK2, DKK3, DOCK3, DOK1, DOK2, DSEL, DTNA, DTWD1, DUT, DYNC2I1, EBF2, EDIL3, EDN3, EEF2, EFEMP1, EFHC2, EFNA4, EGLN2, EGLN3, EIF2D, EIF5A2, ELOVL3, EMC10, ENPEP, ENTPD3, EPHA10, EPM2A, EXOC6B, EYA2, F13A1, FABP7, FADS1, FADS2, FADS3, FAH, FAM114A1, FAM78B, FAM81A, FAP, FASN, FAT1, FBLN2, FBXL12, FBXL7, FDPS, FGA, FGF1, FGF3, FGG, FHL2, FLRT1, FMOD, FOLH1, FOLR1, FOXC1, FOXF2, FOXO3, FOXP4, FSTL1, FTL, FZD9, GABRB1, GABRE, GABRG3, GALNT1, GALNT14, GALNT9, GAS1, GAS7, GATA2, GATA5, GCGR, GDF6, GEMIN6, GFAP, GIMAP2, GLI2, GLIS1, GLT8D2, GMDS, GMPR2, GNAO1, GPALPP1, GPBP1L1, GPC1, GPC4, GPD1, GPHA2, GPR18, GPR37, GPSM3, GPX8, GRIA1, GRIK3, GRIN2C, GRPR, GTF2H4, GYG1, HACE1, HADHB, HDAC1, HEBP1, HEPACAM, HKDC1, HMGCS1, HNMT, HNRNPK, HOXB2, HOXB3, HOXB4, HOXB7, HOXC4, HRK, HS3ST3A1, HSD17B4, HSDL2, HSF2BP, HSPA1A, HTATIP2, HTR2A, ID1, IFT38, IFT46, IGF2, IGFALS, IGFBP1, IL1RAPL2, IL20RA, IMPA1, INMT, INSIG1, IPO9, IRF6, IRS2, ITGA3, ITGAE, ITGB4, JAM3, JRKL, KATNAL2, KCND3, KCNE1, KCNG1, KCNIP4, KCNMB2, KCNN2, KCNQ3, KCTD21, KHK, KIAA1217, KIF2B, KIF7, KLF8, KLK11, KRT6C, KRT7, L1TD1, LDHAL6B, LEFTY2, LEPR, LGR5, LIX1, LMAN2L, LMTK1, LMX1A, LPXN, LRCH1, LRRC15, LRRC8E, LRRFIP2, LRRN1, LSS, LTA, LTA4H, LUM, LXN, LY96, LYNX1, LYSMD1, LYZL1, MAGEE1, MAGI2, MAN2A1, MAP4, MAP4K4, MAP7D3, MAPK4, MATN2, MBD4, MC5R, MDFI, MED11, MED8, MEGF10, MEST, METRN, MGST1, MKKS, MKX, MMD, MMP13, MMP28, MMP7, MOCS3, MOXD1, MPLKIP, MPP1, MPV17L, MPZL1, MRPL11, MRPL17, MRPL27, MRPL44, MS4A7, MSMO1, MSRB2, MTCH1, MTNR1A, MYH14, MYH7, MYL12A, MYL6, MYO1B, MYO1E, MYO5C, MYOM1, MYOZ1, MYRIP, NCAN, NCF4, NCKAP5, NDP, NECAP2, NFIX, NGFR, NIM1K, NIT1, NLRP7, NME4, NOX4, NPL, NPR3, NPY1R, NR1H4, NRCAM, NRP2, NUDCD3, NUMB, OGFOD2, OLFM2, OLFML3, OLR1, OMG, OPN4, OR3A2, OST4, P2RY2, PABPC4L, PANK2, PARVA, PBX2, PCDHGA3, PCID2, PCK2, PCTP, PDE1A, PENK, PEX10, PEX11A, PEX13, PFKL, PGF, PGM2, PHF12, PHKG1, PHYHIPL, PITX1, PKDCC, PLA2G12A, PLA2G2A, PLA2G4A, PLA2G7, PLAGL1, PLB1, PLCE1, PLD2, PLXNB3, PMP2, POPDC1, PPARG, PPIE, PPM1M, PPP1R3C, PPP2R3A, PPP6R1, PRAP1, PROCR, PRPF3, PRPF31, PRPS1, PRSS33, PSD2, PSMC1, PSTPIP1, PTGDR, PTGDS, PTGR1, PTK2B, PTN, PTPRA, PTPRJ, PTPRK, PTPRZ1, PUSL1, PYCARD, PYROXD2, RAB11FIP3, RAB35, RAMP2, RAPSN, RASGEF1A, RASGRP2, RASSF4, RBFA, RBPJ, RELL1, RELN, RFPL1, RGS18, RHD, RLN3, RMND5B, RNASEH2C, RNF10, RNF157, RNF215, RNMT, RNPEP, RPP25L, RPP30, RPS6KL1, RSPO3, RYR1, S100A11, S100A3, S100Z, SAMD1, SAMD11, SASH3, SAV1, SBSPON, SCARA5, SCD, SCGB1D2, SCGN, SCMH1, SCN5A, SCNM1, SCT, SCUBE2, SDHD, SDR42E1, SEMA3B, SEMA4G, SERAC1, SERINC1, SFRP1, SFRP2, SFXN5, SH3BP1, SH3YL1, SHISA9, SIDT2, SIGLECL1, SLAIN1, SLC10A3, SLC16A9, SLC20A2, SLC25A10, SLC25A20, SLC27A6, SLC34A3, SLC35G1, SLC3A1, SLC5A12, SLC6A20, SLC7A3, SLC9A9, SLIT3, SLITRK2, SMAD9, SMCO3, SMG7, SMOC1, SNAI1, SNAP47, SNN, SNTB1, SNX5, SORCS2, SORT1, SOX11, SOX6, SPECC1, SPG11, SPHKAP, SPMIP4, SPOCK1, SPP1, SPTBN2, SREBF1, SSB, STAC, STARD3NL, STK38, STRIP2, SULT2B1, SUMO3, SUPT5H, SVEP1, SWI5, SYNM, SYT11, SYT9, TAF15, TAGLN, TANGO6, TAOK2, TBC1D31, TBC1D4, TBL1XR1, TCF25, TEKT3, TERF2, TGFB2, THBS2, THBS4, THPO, TIAM2, TIMM10B, TIPE2, TLE2, TLE6, TMEFF2, TMEM132A, TMEM234, TMEM258, TMEM259, TMEM263, TMEM38A, TMEM45A, TMEM50A, TMEM64, TMSB4X, TNC, TOR1AIP2, TPD52L2, TPM1, TRA2A, TRAP1, TRIM9, TRIT1, TRPC6, TTBK1, TTC12, TTC9C, TTLL12, UGT3A2, USP25, VAMP4, VAMP8, VEZT, VGLL4, VPS18, VPS9D1, WFDC2, WNT9B, YAP1, YY1, ZG16B, ZNF182, ZNF224, ZNF300, ZNF397, ZNF423, ZNF449, ZNF536, ZNF671, ZNF691, ZNF92, ZZEF1

Column: fcell-08-00808.nxml--Gene_symbol
Caption: significant genes in macular and non-macular AMD RPE/choroid, respectively, were obtained and shown in **Table 1**  Meta-gene list showing top differentially expressed genesFNDC1LUMLRRC15PTPRZ1CXCL14TAF15NGFRIBSPTNCCHIT1CTSVMEGF10FDPSSPOCK1DCAF6SMOC1THPOOST4GAS1KATNAL2CHRAC1SCGB1D1SLC39A8GLYR1C9orf16SFRP1EIF4A2PTBP2C12orf76CMTM2ZSCAN18DDAH2ARL11SELPLGLOXL3WASF1STX16SUCLA2ZNF280DHNRNPH1
Genes (40): ARL11, BBLN, C12orf76, CHIT1, CHRAC1, CMTM2, CTSV, CXCL14, DCAF6, DDAH2, EIF4A2, FDPS, FNDC1, GAS1, GLYR1, HNRNPH1, IBSP, KATNAL2, LOXL3, LRRC15, LUM, MEGF10, NGFR, OST4, PTBP2, PTPRZ1, SCGB1D1, SELPLG, SFRP1, SLC39A8, SMOC1, SPOCK1, STX16, SUCLA2, TAF15, THPO, TNC, WASF1, ZNF280D, ZSCAN18
